Paper: PMC11243359
Gene lists read by software from the paper's tables and supplementary files (Rummagene). Names were converted to human gene symbols, whatever the organism studied; row order is not kept.

Column: nutrients-16-02148.nxml-Table_1-Protein_Name
Genes (6): GALNT12, GALNT14, GALNT1, GALNT15, GALNT10, GALNT2
